Paper: PMC9873582
Gene lists read by software from the paper's tables and supplementary files (Rummagene). Names were converted to human gene symbols, whatever the organism studied; row order is not kept.

Column: main.nxml--Target_genes
Caption: (TaKaRa, Dalian, China). Primer sequences used in the current study were obtained from GenBank (**Table 1**)  Forward and reverse primer sequences for PCR analysisCD36SLC27A4FABP1Lpin 1SREBP1ACC1FASNSCD1ELOVL2ELOVL3PPARαRXRαCPT1AACADLACOX3β-actin
Genes (11): ACADL CPT1A SLC27A4 ELOVL2 SCD FABP1 ELOVL3 SREBF1 CD36 ACOX3 FASN
